Paper: PMC4378270
Source: Rummagene, which extracts columns of genes from supplementary tables. Genes are given as human symbols even where the study used another organism, and not in the table's order.

Column: 12864_2014_6883_MOESM2_ESM.docx-0-Additional_file_2_Table_S1_Genes_of_the_350_co-acting_gene_classifier_panel_Bold_highlighted_genes_are_known_components_or_regulators_of_TRAIL-sensitivity
Caption: top fifth percentile (the highest ranking 1000 genes) was retained for further analysis (Figure **2**)  Additional file 2: Table S1: Genes of the 350 co-acting gene classifier panel. Bold highlighted genes are known components or regulators of TRAIL-sensitivity. Table S2. Genes of the 350 co-acting gene panel with known association with TRAIL sensitivity. (DOCX 58 KB)
Genes (32): GALNT14, PRSS2, SPATS2, TMEM185A, TNFRSF10B, RASL10B, TNFRSF10A, EFHD2, ANKRD29, GMEB2, TNFSF11, ETFB, ZNF430, GUCA1B, RRAGD, ABCG1, MUC5B, KLF4, PIH1D1, SERPIND1, HPS1, CSRP1, ZC3H12A, HACL2, RPL35A, SPECC1L, DENND5B, HERPUD1, DBN1, PHLPP2, USP35, POLE4
